Paper: PMC6720366
Gene lists read by software from the paper's tables and supplementary files (Rummagene). Names were converted to human gene symbols, whatever the organism studied; row order is not kept.

Column: BMRI2019-4714279.nxml--Gene
Caption: Na+/K+ ATPase. The oligonucleotide primers for PCR were based on published sequences of mRNAs (**Table 1**)  Primer sequences for relative quantification of ASIC transcriptsASIC1ASIC2ASIC3ASIC4ALPOPNOCNa+/K+ ATPaseGAPDH
Genes (7): ASIC3, SPP1, ASIC1, ASIC2, GAPDH, BGLAP, ASIC4
